Paper: PMC8657875
Gene lists read by software from the paper's tables and supplementary files (Rummagene). Names were converted to human gene symbols, whatever the organism studied; row order is not kept.

Column: ijms-22-12791.nxml--Protein
Caption: (rs = 0.26). CYP3A5 protein and mRNA expressions showed a negative and poor correlation (**Table 3**)  Correlation analysis between mRNA levels, activity levels and protein content with the Spearman’s rank test (coefficient rs, n = 9)CYP1A1CYP1A2CYP1B1CYP2A6CYP2B6CYP2C8CYP2C9CYP2C19CYP2D6CYP2E1CYP2J2CYP3A4CYP3A5CYP3A7CYP4A11CYP4F2
Genes (16): CYP4F2 CYP2J2 CYP2E1 CYP2A6 CYP4A11 CYP3A5 CYP1B1 CYP3A7 CYP2C8 CYP1A2 CYP2B6 CYP2D6 CYP2C19 CYP3A4 CYP2C9 CYP1A1
